Paper: PMC8172209
Source: Rummagene, which extracts columns of genes from supplementary tables. Genes are given as human symbols even where the study used another organism, and not in the table's order.

Column: MGG3-9-e1613.nxml--Gene
Caption: polymorphisms (SNPs) with MAF ≥0.01, III:7 was identified to possess heterozygous mutations in SCN5A (exon17:c.**2**)  The primers of Sanger sequencingDSC2DMPKRYR2TTNSCN5AKCNH2DMD
Genes (7): DMD DMPK DSC2 KCNH2 RYR2 SCN5A TTN
